Paper: PMC11163771
Gene lists read by software from the paper's tables and supplementary files (Rummagene). Names were converted to human gene symbols, whatever the organism studied; row order is not kept.

Column: 12986_2024_805_MOESM1_ESM.docx-0-Gene
Genes (25): ACAD10, HBS1L, MTARC1, TNFAIP1, SPC24, ONECUT1, ABCA6, EHBP1, APOE, CYP7A1, ZPR1, ABCA1, TRIM5, TBL2, HAVCR1, GPAM, EEIG1, TBKBP1, APOB, CELSR2, ALDH1A2, ZHX3, POLK, OIT3, ST3GAL4
